Paper: PMC9724413
Source: Rummagene, which extracts columns of genes from supplementary tables. Genes are given as human symbols even where the study used another organism, and not in the table's order.

Column: 12870_2022_Article_3968.nxml--Clusters
Caption: all of them were related to more than one trait (Fig. 4 and Table **6**)  Characterization of QTL clusters for plant height, spike length and spike compactness in this studyC1C2C3C4C5C6C7C8C9C10C11
Genes (8): C12orf57 C2 C3 C4A C5 C6 C7 C9
